Paper: PMC8578999
Gene lists read by software from the paper's tables and supplementary files (Rummagene). Names were converted to human gene symbols, whatever the organism studied; row order is not kept.

Column: fcell-09-748631.nxml--Gene_alterations_Targets
Caption: Current targeted therapies in PDAC undergoing Clinical Trials are divided into three approaches (**Table 1**)  Potential therapeutic targets in PDAC undergoing Clinical TrialsKRASCDKN2ASMAD4BRCA1/2MSIH/dMMRNRG1NTRKc-METCXCR4
Genes (5): CDKN2A, CXCR4, KRAS, NRG1, SMAD4
